Paper: PMC8392260
Gene lists read by software from the paper's tables and supplementary files (Rummagene). Names were converted to human gene symbols, whatever the organism studied; row order is not kept.

Column: cancers-13-03954.nxml--Gene
Caption: and 10 downregulated genes identified in the gene expression microarray study are presented in **Table 6**  The top 10 upregulated genes and 10 downregulated genes identified in the gene expression microarray of 10 supradiaphragm patients and 4 subdiaphragm patientsIGKV1D-16IGKV1-8MTCO3P12CCNA1IGKV3-20UMODL1CLDN16OR13A1SYBUMT1HCPA6BARX1RETNMT1MNACA3PGNLYMT1FMT1EMT1X
Genes (14): CLDN16, CPA6, RETN, UMODL1, MT1F, MT1M, OR13A1, MT1X, MT1E, BARX1, CCNA1, MT1H, SYBU, GNLY
